Gene lists read by software from the paper's tables and supplementary files (Rummagene). Names were converted to human gene symbols, whatever the organism studied; row order is not kept.

Genes (518): PRELID1, CPNE3, RAB2A, LZTS3, HAVCR2, MIB2, TIMM44, TRDMT1, FANCL, GPX3, SPOUT1, MRPL50, IKBKB, NPDC1, CLDN15, LYPD3, RNF13, CCNO, CLIP2, AUNIP, EIF2B4, DVL3, B2M, UBE2E1, WDPCP, LGALSL, IRAK3, SLC11A2, TXLNA, EIF3E, ASCC2, LTN1, GSTO2, CD109, ARRDC3, TCIRG1, SYT2, STXBP2, SPSB3, C2CD2, TBC1D2, DPYSL2, KLC2, AJM1, SH3GLB2, HFM1, ST8SIA4, TATDN3, NTRK2, MKLN1, NUDT21, GPR34, HDAC6, PRRX1, KCNIP4, TGFBI, PRKRIP1, ANO9, ADSL, OR10S1, PSMF1, KIFC2, PHLDA3, VAT1L, IL17RA, DPH6, SPPL2B, RTTN, NADK2, BEND7, UNC5B, SH2D6, TRIAP1, NARF, KLHL10, MAP3K11, EVI2A, BCL2L13, TRMT61B, RRBP1, TNFSF15, ARX, BAMBI, PTPN22, CLTCL1, TENT2, CCDC198, SAMD5, FURIN, CDC73, CD302, DCK, ITLN1, GRIP2, RHOT2, PLEKHG5, ZGPAT, CAND1, DYM, RUNDC1, DHX38, AKAP8, ZNF653, KHDRBS1, ZNF442, VMAC, UBE3A, CCDC159, G3BP1, SOX8, SNRNP70, RBFOX1, KCNJ13, VDAC3, IREB2, POU2AF3, CDK6, TRAPPC11, ROBO2, CRK, ANKFY1, DDX6, ZFHX2, ANO7, ARL16, HENMT1, ZBTB6, SLC25A36, HCAR1, CC2D1A, GNS, MTRR, CTSB, NEK7, TRIM23, VWF, ACVR1, UBAP2, COPB1, NUP133, SPATA17, C1orf122, WDR7, PAN3, PPP2R5B, ARMH3, EIF3M, KLF9, ADH4, PTGES3, SMIM24, AGFG1, TJP1, ORC5, CASD1, TMEM63A, TFRC, PTOV1, PIK3CB, SPEG, SEC23IP, CD1E, RCN3, GRIN2B, BICDL1, LPAR2, PHC3, MELTF, CRTC2, MSR1, VPS54, MUS81, CENPP, KLF11, COMMD2, LEMD2, TMEM44, RHPN1, KLK15, WDR6, GTF2F2, SPG11, MS4A1, TBC1D19, TMED10, ANKRD55, SKP1, WDR49, STX4, GAPVD1, FPR3, SULF1, PAK2, TBC1D15, YEATS4, PCSK6, NDFIP1, ARIH1, ARMC1, GULP1, SLC30A6, SLC16A6, RABEP2, AASDH, STARD3NL, MAGT1, THAP9, MZF1, DARS2, STT3B, PSMA5, SLC35F5, SAR1B, GTF2A1, CDC23, NFASC, MNAT1, CEP41, COG7, MOB2, EHBP1L1, CCDC117, GGA1, ARL6IP1, MED6, B3GALT2, SYCE1L, GET1, EMILIN2, ZNF513, CDK18, MZT1, MRPL3, COL27A1, CD2BP2, ABCB10, SLC7A6OS, FEM1B, MVK, ZBTB16, ISCA1, STAT6, C1QB, MIGA2, GJB4, FREM1, VPS50, FAF1, NELL1, AHSA1, NDUFB5, LRRC75A, TMEM100, RABL3, FKBP5, ZNF79, ZWILCH, H2AC25, RUSC1, MON2, CHODL, COL6A3, AGBL3, DRC10, SMO, DENND2C, EIF3C, TMEM175, POT1, EXOC7, ATP6V1H, ULK4, LRP2, BRSK2, SEC22A, DMXL1, R3HDML, MS4A4A, ELAPOR2, LRRTM4, ATP8B4, CNIH1, RELL2, DYNC2H1, DYNLRB1, COPS4, SAT2, TRAM1, SPMIP2, THADA, PIF1, SEMA3F, SYT7, CACNA2D2, ZNF384, VWA8, GOSR1, EFR3A, SLC38A4, IRGQ, SFRP1, CYP51A1, HOOK2, CLTC, UNC5C, MS4A7, BTBD6, SLC9A9, MVD, DDRGK1, CHAT, TCHP, STK17B, TOX2, TAFAZZIN, GASK1B, E4F1, CD163L1, UNC119, ANKRD46, NRG1, B3GNT6, PPP3R1, CDC14B, MLLT10, PTGDR2, ANGEL2, NAA10, WASHC4, FBXL5, HNRNPAB, RNF138, OXNAD1, UBE2W, ALG13, SH3BP2, ATXN7L1, AZIN1, SH2B1, FKBP2, LEPROTL1, MASP1, IL17REL, MTA1, ZCCHC7, COMMD10, PTCD2, CEACAM7, EFCC1, MACC1, PPP1CB, FRAS1, CBLB, HIPK3, NUTM2A, TRIM3, MUTYH, OTOP2, TRAPPC8, KLB, FAIM2, CNKSR1, AP1G2, AKAP8L, PHYKPL, ATP6V0E2, ELAVL1, GALNT17, METTL16, FAM234A, PPP1R12C, SFXN5, HNRNPM, VKORC1L1, CAPS, RHBDL2, AASDHPPT, GNAL, BMP1, POLR2B, STYX, C1orf226, CCDC183, MBOAT4, ATP6V1A, NBPF19, RNF144B, IPO11, CRELD1, COPS2, PNLDC1, SP4, SLC4A3, ZFAND1, SLC45A2, RHBDL1, KCNK6, TNIP2, PGP, IMPACT, PRDX4, CNIH3, KLRC2, NELL2, PRSS35, CEP68, BTN2A1, NUAK1, PRRT2, ACP5, SCN2A, NCCRP1, PHF20, TMEM259, GYPE, RHBDF1, ARMC2, OMD, ULK3, ADAMTS13, SUB1, F2RL3, GORASP1, GPNMB, NECTIN3, HPS3, SYP, TOMM20, EEF1A1, SMG5, PIGZ, RAB15, COG4, B3GALNT1, AGTPBP1, SRSF3, KIFAP3, VPS33A, ZNF589, PMEPA1, TMEM209, ULK1, TMCO6, MFSD1, DLGAP3, IL2RG, DMWD, JAK2, SIRT5, ERN2, PIMREG, CLCC1, ZNF503, UBR3, IQCH, FOCAD, AGPAT5, RUFY4, RFX7, PFDN4, CROCC, NSL1, TP53I3, NOTCH2, SAMD11, DAPK3, GRIPAP1, KLHL28, BLOC1S6, GTF2IRD2, SVEP1, SHISA8, OTULIN, CEP192, SLC33A1, CMTR2, KITLG, DYNLL1, FKTN, NEIL1, SPCS3, FBLN5, RAB44, SPATA6, VMA21, MLF1, ATP6V1B2, TTC5, MED17, GTF2H3, HDAC10, HYI, TBPL1, PRIM2, CWF19L1, CFAP54, GOLT1B, SLC5A1, LEPR, MMADHC, RARS2, HIP1R, PPP3CB, SLF1, ATIC, BEST1, PUM2, SLC6A19, FITM1, SLC12A9, POLR2M, EIF2S3, PLXNB1, EDEM1, CCDC120, SACK1E, SLC25A29, CEACAM5
Column: ACEL-24-e14442-s002.xlsx-Table_S3-ensembl_GeneID

Genes (523): HYI, RUFY4, ARMC2, FEM1B, EIF3E, GYPE, FKBP5, SLC33A1, IL2RG, DDX6, ROBO2, RFX7, PLXNB1, ZNF79, LEMD2, SPSB3, GPNMB, R3HDML, CFAP54, TRMT61B, ORC5, SPMIP2, DCK, HFM1, GTF2F2, PPP2R5B, UNC5B, VMA21, ARIH1, KIFC2, SLC11A2, GOSR1, EVI2A, F2RL3, CTSB, GSTO2, EIF3M, B3GALT2, OXNAD1, RAB2A, TBPL1, AZIN1, NDFIP1, PSMA5, MKLN1, FAIM2, UNC5C, ADAMTS13, GAPVD1, ZNF513, MVD, CD163L1, STAT6, PUM2, THAP9, CEACAM5, AKAP8, CCDC117, TMEM44, CEP68, SHISA8, KLRC2, TRAPPC11, MVK, CROCC, MED6, ISCA1, SYT7, CNKSR1, WASHC4, PPP1CB, MBOAT4, KLF11, SFXN5, SEC23IP, AGBL3, ARL16, COPS2, DPYSL2, YEATS4, GRIN2B, GOLT1B, ATP6V1B2, CNIH1, TATDN3, SRSF3, STXBP2, FITM1, GTF2IRD2, MMADHC, TP53I3, GPX3, NAA10, RNF144B, ZFAND1, VDAC3, KCNIP4, ELAPOR2, CBLB, TMED10, AKAP8L, SPEG, EIF2B4, CD1E, ACVR1, FAM234A, ATP6V0E2, CEACAM7, LPAR2, MTRR, IPO11, STT3B, MLF1, IKBKB, UBE2W, MS4A7, LEPR, ARRDC3, PTPN22, NEIL1, B2M, B3GNT6, SLC6A19, GET1, CAPS, ULK4, BMP1, NECTIN3, PNLDC1, ATP6V1H, MT-ND3, IRGQ, SMIM24, AASDH, MLLT10, TRIAP1, GORASP1, PGP, GJB4, SFRP1, PHYKPL, AASDHPPT, MUTYH, PHF20, MIGA2, TMEM259, TOX2, DDRGK1, SLF1, NUDT21, SNRNP70, PPP3CB, BLOC1S6, MON2, TBC1D15, EXOC7, TNFSF15, SPATA17, CEP192, HPS3, C1QB, AGTPBP1, CNIH3, ASCC2, ZNF653, CRELD1, PRRX1, PRELID1, EDEM1, NRG1, RTTN, COPS4, SYP, CCDC198, MZT1, RHBDL1, RAB15, SLC9A9, AGPAT5, BTN2A1, ANO9, KLB, VWA8, DYM, PPP1R12C, COPB1, HDAC6, TBC1D19, VPS54, RARS2, MRPL50, CRTC2, PIGZ, ZWILCH, TMCO6, RELL2, SCN2A, BICDL1, ADSL, TCIRG1, RHPN1, GRIP2, AGFG1, TMEM175, ANKFY1, KLHL10, DARS2, PRRT2, ADH4, SLC12A9, PHLDA3, LZTS3, RABEP2, SYT2, DMXL1, DENND2C, EHBP1L1, IQCH, CCDC120, EMILIN2, EIF2S3, EFCC1, TRDMT1, DYNLL1, NUAK1, MRPL3, PTGES3, COG4, HIPK3, GPR34, ZFHX2, SLC25A29, NUTM2A, DMWD, COL6A3, KLHL28, ERN2, TIMM44, CHODL, CDK6, CMTR2, RAB44, METTL16, C1orf226, SLC4A3, CDC23, RABL3, VPS50, CASD1, AUNIP, BCL2L13, MUS81, PIMREG, CRK, ANGEL2, TMEM209, ZCCHC7, IL17RA, G3BP1, NPDC1, COG7, C2CD2, NOTCH2, PPP3R1, LEPROTL1, GTF2H3, GALNT17, LRRTM4, SPOUT1, RUSC1, RNF138, ACP5, UBE3A, E4F1, KLHL23, UBR3, KCNJ13, TMEM100, MT-CO2, CENPP, VPS33A, FREM1, COMMD2, NUP133, PRKRIP1, MNAT1, CYP51A1, MSR1, PIF1, NELL2, SUB1, EIF3C, OR10S1, CACNA2D2, ABCB10, SH3GLB2, PTOV1, VKORC1L1, HCAR1, CD2BP2, SLC35F5, SLC5A1, MT-CO1, TMEM63A, PAK2, PRSS35, AHSA1, STX4, UBE2E1, ZBTB16, MAGT1, AP1G2, TRIM3, DPH6, FURIN, RHBDL2, HIP1R, FBLN5, ULK3, PHC3, FKTN, CCDC183, ATXN7L1, SLC25A36, SYCE1L, ATIC, CHAT, PSMF1, ITLN1, BTBD6, GRIPAP1, TFRC, UNC119, PIK3CB, TENT2, CAND1, KHDRBS1, TRAPPC8, DYNC2H1, SLC45A2, BAMBI, GULP1, ZNF442, ZNF384, POLR2M, ZNF589, GTF2A1, FBXL5, KITLG, B3GALNT1, H2AC25, SKP1, PMEPA1, NSL1, CLTC, HNRNPAB, LGALSL, SOX8, FAF1, LRP2, HOOK2, CWF19L1, IMPACT, SH3BP2, CLDN15, SPATA6, IREB2, SP4, POLR2B, MS4A4A, MT-ATP6, KIFAP3, TTC5, CLCC1, ARX, DLGAP3, SVEP1, CD109, SMG5, CCNO, TRIM23, AJM1, DVL3, SMO, POU2AF3, GGA1, CDC14B, TNIP2, PFDN4, MOB2, FPR3, PTGDR2, NTRK2, NBPF19, MIB2, KCNK6, ULK1, MT-CO3, PRDX4, FKBP2, LRRC75A, RHOT2, GNS, C1orf122, TGFBI, ATP6V1A, SAMD5, SAT2, ATP8B4, SLC38A4, IRAK3, PCSK6, LTN1, UBAP2, KLF9, RNF13, RBFOX1, SAMD11, FANCL, SACK1E, KLK15, STYX, TXLNA, TRAM1, NEK7, LYPD3, CDC73, SEMA3F, CCDC159, MTA1, SH2D6, SPPL2B, MELTF, PLEKHG5, SAR1B, DRC10, MS4A1, RCN3, ARMC1, SLC30A6, NARF, TJP1, CLIP2, MASP1, SPCS3, NDUFB5, DAPK3, SH2B1, SEC22A, WDR7, POT1, CD302, ANO7, EFR3A, NELL1, HDAC10, ZBTB6, BEST1, SULF1, VMAC, OMD, KLC2, CLTCL1, SIRT5, HNRNPM, STARD3NL, SPG11, RRBP1, ELAVL1, CDK18, FRAS1, MAP3K11, WDR6, TOMM20, EEF1A1, ZGPAT, DHX38, PTCD2, MED17, PRIM2, ST8SIA4, SLC16A6, TBC1D2, WDPCP, ANKRD55, HAVCR2, HENMT1, CEP41, STK17B, ALG13, ANKRD46, IL17REL, FOCAD, RHBDF1, MACC1, SLC7A6OS, THADA, JAK2, VAT1L, GNAL, COMMD10, OTOP2, OTULIN, WDR49, VWF, NADK2, MZF1, RUNDC1, GASK1B, BEND7, BRSK2, ZNF503, CC2D1A, NFASC, PAN3, NCCRP1, CPNE3, DYNLRB1, ARL6IP1, COL27A1, MFSD1, ARMH3, TCHP
Column: ACEL-24-e14442-s002.xlsx-Table_S3-Gene_name

Genes (131): TOM1L1, SCYL2, METTL27, THAP7, SFR1, BIRC7, IGFBP6, GSTO2, RENBP, ZBED11, GIPC2, IRF2BPL, DHFR, SLC22A1, TRAPPC6A, PKD1L1, GPSM1, MCTS1, PPP6R3, RGMA, KIAA0930, CHLSN, BLZF1, APOL3, HS6ST1, SCARF2, MMP14, ZNF264, NGFR, DPYSL2, TPK1, RBP1, TSPAN18, PUS10, SLAIN2, F10, MGAM, VCF1, GIMAP6, UBE2Q1, DAPK1, TLN1, GPBAR1, DEK, MAP1LC3B, NOTCH3, TMEM120A, NEK10, TAT, LAMB1, FBH1, ERO1A, UBE2G1, LXN, TXNDC15, ZC3H10, DFFA, CCDC110, CENPU, SQLE, CINP, TBC1D16, WDR48, MTCL2, SPATA2L, B4GALT7, C7, SMC6, TIMM9, RBSN, TSPAN33, CHID1, RAB5A, ERC2, PHEX, BRCC3, ADAMTS12, SMIM7, SFMBT1, ACKR1, SUMF2, ZNG1E, BCLAF3, IVD, GGPS1, PTK7, GLYR1, ECHDC3, TUSC2, PSMC3IP, TMEM200B, MTMR10, HEXA, ZNF71, EIF3G, IMPDH2, ANKRD55, CBX3, LAG3, RAC1, ACSBG2, S100A13, NRG1, EMILIN1, MRGPRF, ATG12, FBXO22, DPP4, IL17RC, RPL7A, PDGFRB, NENF, BUD13, DUSP7, NCAM2, PDZRN3, LPIN2, CALHM2, EED, HEATR3, TUBD1, SLC15A2, GNA12, SLC35D4, ALDH3A2, H2AZ1, IGF1R, MBD4, NEDD4, HDAC9, SNX21
Column: ACEL-24-e14442-s002.xlsx-Table_S8-ensembl_GeneID; ACEL-24-e14442-s002.xlsx-Table_S8-Gene_name

Paper: PMC11984672
